Paper: PMC12335713
Source: Rummagene, which extracts columns of genes from supplementary tables. Genes are given as human symbols even where the study used another organism, and not in the table's order.

Column: tcr-14-07-3943.nxml-Table_3-Gene
Genes (5): SPC25, NCAPH, UHRF1, SMC4, MCM10
